Paper: PMC10989699
Source: Rummagene, which extracts columns of genes from supplementary tables. Genes are given as human symbols even where the study used another organism, and not in the table's order.

Column: KEPI_19_2337087.nxml-Table_1-Unnamed_0
Genes (12): ADGRD1, CHD7, CUL3, EPAS1, HLA-DRB5, KANSL2, OSBPL3, RHBDF1, SLC43A1, SLC44A4, TEKT5, TRPC4
